Source: Rummagene, which extracts columns of genes from supplementary tables. Genes are given as human symbols even where the study used another organism, and not in the table's order.

Genes (6): ATM, PFKFB2, PIP4K2C, RPS6KB1, TGFBR2, TPK1
Column: mmc1.pdf-1-MET_ERBB3; mmc2.pdf-17-MET_ERBB3
Caption: Document S1. Supplemental Experimental Procedures and Figures S1–S5

Paper: PMC4437464
